Source: Rummagene, which extracts columns of genes from supplementary tables. Genes are given as human symbols even where the study used another organism, and not in the table's order.

Genes (138): AASS, ABCA8, ABCC2, ABCC3, ADARB1, ADH1A, AKR7A3, ANXA3, ARG2, ARID5B, ASNS, ASS1, ATP10D, ATXN3, B3GALT2, BCL6, C1R, C1S, C4BPB, CADM3, CAND2, CBS, CDH2, CDKN1C, CFAP206, COL8A1, CPEB3, CRYGD, CSN1S1, CSTA, DAPK1, DEPP1, DSG3, DYNC2LI1, E2F5, ECM2, EPHB6, ETV6, EXPH5, FADS2, FAM3C, FBLN1, FBLN5, FOS, FOXO4, GAS1, GCLC, GFI1, GLS, GSTA4, H3C11, HDDC2, HGF, HSPA2, HTR7, IFIT1, IFIT2, ITGB6, ITIH2, KCNC4, KHK, KLF12, KLK11, KRT18, LAMP3, LTN1, MAGI1, MAOA, MDM4, MFAP4, MTX1, MYH10, MYH2, MYLK, MYO16, NEFH, NEK9, NFATC1, NNT, NOTCH2, OGT, PAN2, PCK2, PDE5A, PDE6B, PDGFRB, PDZK1, PKD2, PKP2, PNMA2, POT1, POU6F1, POU6F2, PPL, PPP1R12B, PTEN, PTGIS, PTK2B, RAB11FIP2, RABGAP1, RAPGEF4, RCAN2, RECQL, REV3L, RGL1, RGS5, RHOBTB1, RHOBTB3, RIMS2, RNASE6, SBNO2, SETDB1, SGCD, SGCG, SLA, SLC17A4, SLC18A2, SLC1A5, SLC7A7, SNAPC5, SNTB2, SPINK5, ST6GALNAC2, SULF1, TCF7L2, THBS3, UBD, UFL1, VCAM1, WARS1, WASF1, WDR82, WNT5A, ZHX2, ZMYND8, ZNF101, ZNF264, ZNF35
Column: 12307_2008_17_MOESM1_ESM.xls-Sheet1-Unnamed_1
Caption: gene expression profiles of NAF and CAF were compared. Affymetrix Hu95A arrays interrogating approximately **1**  180 gene transcripts overexpressed in NAF cultures by microarray anal (XLS 555 KB)

Genes (195): ABCB1, ADH6, ADK, AKR1B10, ALB, ALDH3A2, ALK, ASL, ATP2B2, AURKA, AURKB, BCL2A1, BFSP1, BIRC5, BLNK, BMPR2, BTN3A2, C9, CACNG1, CBR3, CCL22, CCNA2, CCNB1, CCNB2, CCND1, CCNE1, CCR6, CD44, CDC20, CDC6, CDKL1, CDKN2D, CDKN3, CDT1, CENPA, CHAF1A, CKS2, CNMD, COL13A1, CRABP2, CRMP1, CSPG4, CST1, CTSV, CYBB, CYLC2, CYP4F3, CYP7A1, DBT, DDX39A, DGKE, DHFR, DIRAS3, DKK1, DLGAP5, DUSP10, ECM1, EHHADH, ELOVL5, ENPP1, EPOR, ESM1, ETV2, FABP5, FEN1, FETUB, FGFR3, FMO1, FOLR3, FOXD1, FOXG1, FOXM1, GABPB2, GAGE4, GALE, GK, GK2, GNRHR, GPSM2, GTSE1, GUCY1A1, HCLS1, HMGA2, HOXB2, HSD17B2, HTR2C, ID1, IL13, IL13RA2, IL27RA, INSIG1, IREB2, IRS4, IRX5, ITGA2, KDM6A, KIF11, KIF23, KIF2C, KIFC1, LIG1, LMNB2, LPXN, LRRC15, MAP3K13, MCM5, MCM7, MEOX2, MGLL, MICA, MKI67, MLANA, MMP1, MMP3, MT1F, MT1G, MT1H, MT2A, MYBL2, MYF5, NCF4, NDC80, NEFM, NNAT, NR2C2, NRG1, NTRK2, PASK, PCLAF, PCNA, PDZK1IP1, PF4, PFKFB4, PHLDA1, PI4K2A, PLAT, PLAU, PLEK, PLK4, PLLP, POLA2, POLE, POLE2, POU3F1, PPBP, PPIL2, PRKAA2, PRKAR2B, PRKCQ, PSMD2, PTGES, RAB2A, RAD51, RAD54L2, RAG2, RCVRN, RECQL4, REPS2, RFC5, RIMS2, RIN1, RNASEH2A, RND2, RRM2, SCAMP1, SERPINB9, SLC1A3, SLC4A4, SPC25, ST8SIA3, TAF13, TFPI2, THRA, TJP2, TK1, TM4SF1, TOP2A, TPX2, TRIP13, TRO, TSBP1, TSPAN2, TTK, TUBA4A, TYMS, TYRO3, UBE2C, VAMP1, VHL, WT1, WWC1, XK, XRCC3, ZNF80, ZWINT
Column: 12307_2008_17_MOESM2_ESM.xls-Sheet1-Unnamed_1
Caption: from a different individual. The comparison of mean expression in NAF versus CAF yielded 4**2**  240 gene transcripts overexpressed in CAF cultures by microarray analysis (XLS 690 KB)

Paper: PMC2787925
